Paper: PMC481073
Source: Rummagene, which extracts columns of genes from supplementary tables. Genes are given as human symbols even where the study used another organism, and not in the table's order.

Column: 1471-2407-4-34.nxml--Unnamed_1
Caption: detected in culture medium was studied using protein arrays. The conditioned medium from all HT-**1**  Secreted cytokine array. Secreted proinflammatory cytokines down-regulated by HA, anti-MIF antibody and MIF anti-sense. Integrated density values (IDV, average intensity times total area) were determined for each individual cytokine dot. Individual cytokine dot intensities were normalized to HRP-positive controls on each membrane. Mean control data for each cytokine spot are expressed as protein ratios (cytokine specific band integrated density value divided by HRP-positive control integrated density value). Treatment data are expressed as +, greater than 2 fold increase in secretion compared with control cytokine spot; -, greater than 2 fold decrease in secretion compared with control cytokine spot; (-), decreased beyond detectionCCL2CCL4CCL5CCL11CCL15CCL17CCL18CCL20CCL22CCL23CCL24CCL26CXCL1CXCL2CXCL5CXCL6CXCL7CXCL8CXCL9CXCl10CXCL12CXCL13CX3CL1LeptinLIFMIFOSMINF-γBDNFGDNFNT-3NT-4TIMP-1TIMP-2Ang-1EGFFGF-4FGF-6FGF-9HGFMCSFPGIFInhibinTGF β-2TGF β-3IGF-1IGFBP-1IGFBP-2IGFBP-3IGFBP-4TP-3IL-1αIL-1βIL-2IL-12IL-15IL-16PDGF-BP1GFVEGFTNFSF14TNFSF2TNFRSF11BFit-3
Genes (45): BDNF, CCL11, CCL15, CCL17, CCL18, CCL2, CCL20, CCL22, CCL23, CCL24, CCL26, CCL4, CCL5, CSF1, CX3CL1, CXCL1, CXCL12, CXCL13, CXCL2, CXCL5, CXCL6, CXCL8, CXCL9, EGF, FGF4, FGF6, FGF9, GDNF, HGF, IGFBP1, IGFBP3, IGFBP4, IL15, IL2, LIF, MIF, NTF3, NTF4, OSM, PPBP, TIMP1, TNF, TNFRSF11B, TNFSF14, VEGFA
